Gene lists read by software from the paper's tables and supplementary files (Rummagene). Names were converted to human gene symbols, whatever the organism studied; row order is not kept.

Genes (48): ABCA13, ABCC12, ABCB7, ABCB5, ABCA8, ABCA12, ABCE1, ABCC11, ABCB9, ABCF1, TAP1, ABCC2, ABCG5, ABCD4, ABCA9, ABCD2, ABCG8, ABCB10, ABCF3, ABCA10, ABCB4, ABCG1, ABCA6, ABCD1, ABCC1, ABCA5, ABCC4, ABCA7, ABCB6, ABCC9, ABCG2, CFTR, ABCC5, ABCA3, ABCF2, TAP2, ABCG4, ABCC6, ABCB11, ABCD3, ABCB8, ABCA2, ABCA1, ABCC3, ABCC10, ABCB1, ABCC8, ABCA4
Column: srep15409.nxml--Gene
Caption: were slightly different between fish, suggesting that lineage-specific gene evolution has accumulated in teleosts (**Table 2**)  Number of ABC transporters in vertebrates and the composition of each ABC subfamilyABCA1ABCA2ABCA3ABCA4ABCA5ABCA6ABCA7ABCA8ABCA9ABCA10ABCA12ABCA13ABCA14ABCA15ABCA17ABCB1ABCB2ABCB3ABCB4ABCB5ABCB6ABCB7ABCB8ABCB9ABCB10ABCB11ABCC1ABCC2ABCC3ABCC4ABCC5ABCC6ABCC7ABCC8ABCC9ABCC10ABCC11ABCC12ABCC13ABCD1ABCD2ABCD3ABCD4ABCE1ABCF1ABCF2ABCF3ABCG1ABCG2ABCG3ABCG4ABCG5ABCG8ABCHABCH (updated)Total

Paper: PMC4607974
